Paper: PMC7717931
Gene lists read by software from the paper's tables and supplementary files (Rummagene). Names were converted to human gene symbols, whatever the organism studied; row order is not kept.

Column: fvets-07-573155.nxml--Target
Caption: the manufacturer's instructions. Primary antibodies used were against Aβ, nNOS, eNOS, iNOS, and 3-NT (**Table 2**)  Summary of primary antibodiesAβnNOSeNOSiNOS3-NTTUBB3NEUNGFAPSMANFH
Genes (7): RBFOX3, GFAP, TUBB3, NOS1, NOS3, SMN1, NEFH
